Paper: PMC11373661
Gene lists read by software from the paper's tables and supplementary files (Rummagene). Names were converted to human gene symbols, whatever the organism studied; row order is not kept.

Column: jkae149_supplementary_data.pdf-8-Unnamed_0
Genes (18): SPOUT1, SLC22A4, CNOT2, CCNY, VCP, LEO1, LAMA2, SLC22A5, FARSB, CEP152, CDC42SE2, ANPEP, ATP1B1, ZDHHC2, ZNF569, PDE1A, SLC3A1, PRKAR2A
